Gene lists read by software from the paper's tables and supplementary files (Rummagene). Names were converted to human gene symbols, whatever the organism studied; row order is not kept.

Genes (381): ABCB10 ABCG1 ABCG2 ACKR1 ACP1 ACP5 ACSL6 ACSM3 ADGRE3 AGO2 AHSP ALAS2 ALDH1A1 ALDH5A1 ANK1 ANKH ANKRD9 AOAH AP2B1 ARG1 ARG2 ARHGAP26 ARHGEF12 ARL4A ARRDC3 ATP2B1 ATP6V1B2 ATP6V1D B4GALT3 BBOF1 BCL2L1 BMP2K BNIP3L BPGM BSG C9orf40 C9orf78 CA1 CA2 CAVIN2 CCN2 CCR1 CCR2 CCR3 CD14 CD163 CD177 CDC34 CDKL1 CDKN2C CEBPD CEP19 CETN2 CFD CHI3L1 CHPT1 CISD2 CLEC12A CLEC4A CLIC2 CMAS CNN3 CNPPD1 CPPED1 CPVL CREG1 CST3 CTNNAL1 CTSG CTSS CXCL5 CXCR1 CXCR2 CYB5A CYSTM1 DCAF12 DCUN1D1 DMTN DNAJA4 DNAJC6 DNTT DPCD DPEP2 DPM2 DUSP6 DYNLL1 DYRK3 E2F2 EIF1AY EIF1B EIF2AK1 ELANE ELOF1 ELOVL6 ENDOD1 EPB41 EPB41L3 EPB42 F2RL1 FAM117A FAM174A FAM20B FAXDC2 FBXL4 FCER1A FCN1 FECH FFAR2 FGL2 FHDC1 FHL2 FIS1 FKBP1B FKBP8 FOXO3 FRAT2 FRY FURIN GABARAPL2 GADD45A GASK1B GATA1 GCLC GFUS GID4 GLRX5 GMPR GPR146 GSPT1 GYPA GYPB GYPE H1-2 HAGH HAL HBM HBQ1 HCK HDGF HEMGN HEPACAM2 HES6 HK1 HMBS HP HPS1 HSPA6 HVCN1 IFI27 IFIT1B IFIT2 IFRD2 IGF2BP2 IGF2R IGLL1 IKBIP IL13RA1 ISCA1 ITLN1 JAML JAZF1 KANK2 KAT2B KCNH2 KEL KIF26A KLC3 KLF1 KRT1 KRT23 LCN2 LGALS2 LILRB1 LILRB2 LRRC75A LRRK2 LRRN3 LST1 LTF LYZ MAP3K7CL MAP4K5 MBNL3 MCOLN1 MCUR1 MIMS2 MKRN1 MMP8 MNDA MOSPD1 MOSPD2 MPEG1 MPP1 MPPE1 MS4A14 MS4A7 MSI2 MX1 MX2 MXI1 MYL4 MYL6B MYO1F MYO5A NCF2 NCOA4 NEDD4L NFIX NLRP1 NME4 NRBF2 NRGN NSUN3 NTAN1 OGFRL1 OLIG1 OPTN OSBP2 P2RY13 PA2G4 PAQR9 PBX1 PCTP PECAM1 PELI1 PGF PI3 PID1 PIGX PIM1 PINK1 PIP4K2A PIP5K1B PITHD1 PLAGL1 PLEK2 PLEKHO1 PNP POC1B POLR1D PPME1 PPP2R5B PPP3R1 PRDX2 PSMF1 PTAFR PTGS2 RAB13 RAB2B RAD23A RAP1GAP RBM38 RBX1 REXO2 RGCC RGS18 RGS2 RHAG RHCE RHD RHOQ RIDA RILP RIOK3 RNASE6 RNASET2 RNF10 RNF11 RNF123 RNF14 RNF182 RPIA RTN1 RUNDC3A S1PR3 SACK1A SEC62 SELENBP1 SELENOK SESN3 SGK1 SHTN1 SIAH2 SIGLEC7 SLC14A1 SLC1A5 SLC2A1 SLC45A4 SLC48A1 SLC4A1 SLC6A8 SLC7A5 SLC7A7 SMIM24 SMIM5 SMOX SMPDL3A SNCA SNX10 SNX3 SORL1 SPTA1 SPTB SRRD ST13 ST3GAL6 ST6GALNAC2 ST6GALNAC4 STK11 STMP1 STOM STRADB SULF2 SUSD6 SVBP TAL1 TANGO2 TBCEL TCF3 TCP11L2 TENT5C TERF2IP TFDP1 TFDP2 TFR2 TGFBI TGM2 THEM5 THOC7 TIGD3 TK1 TLCD4 TLR2 TLR7 TLR8 TMCC2 TMCC3 TMEM158 TMEM170B TMEM200B TMEM86B TMOD1 TNFRSF10C TNFSF10 TNFSF13B TNS1 TPGS2 TPM1 TRAK2 TREM1 TRIM10 TRIM58 TSPAN5 TSPAN7 TSPO2 TUBG1 TYROBP UBE2F UBE2H UBE2M UBE2O UBE2V1 UBXN6 USP12 VCAN VCF1 VCF2 VMP1 VSIR VTI1B WLS WNK1 XK XPO7 YBX3 YIPF6 YOD1 YPEL4 ZER1 ZMAT2 ZNF23
Column: Table_1.XLSX-Sheet1-Gene
Caption: 383 DEGs from the gene expression matrix, including 119 up-regulated and 264 down-regulated genes (**Supplementary List 1**)  The list of 119 up-regulated and 264 down-regulated genes  Click here for additional data file

Paper: PMC8350574
